Gene lists read by software from the paper's tables and supplementary files (Rummagene). Names were converted to human gene symbols, whatever the organism studied; row order is not kept.

Genes (11): FNDC4 GCKR GMIP HAPLN4 LPAR2 MAU2 MEF2B NDUFA13 NRBP1 TM6SF2 ZNF513
Column: js9-112-0094.nxml-Table_1-Gene; js9-112-0094.nxml-Table_2-Gene

Paper: PMC12825531
